Paper: PMC6138692
Source: Rummagene, which extracts columns of genes from supplementary tables. Genes are given as human symbols even where the study used another organism, and not in the table's order.

Column: 41431_2018_177_MOESM1_ESM.docx-2-Gene
Caption: The Project MinE consortium includes ALS research groups from **1**  Supplementary material
Genes (16): C9orf72, CAMK1G, CENPV, CFAP410, CYP27A1, DPP6, FGGY, ITPR2, MOBP, SAMD9, SARM1, SCFD1, SUN3, SUSD2, TBK1, UNC13A

Column: 41431_2018_177_MOESM1_ESM.docx-3-Gene
Caption: The Project MinE consortium includes ALS research groups from **1**  Supplementary material
Genes (30): ALS2, ANG, ATXN2, C9orf72, CCNF, CFAP410, CHCHD10, CHMP2B, DCTN1, ERBB4, FIG4, FUS, GLE1, HNRNPA1, MATR3, NEFH, NEK1, OPTN, PFN1, PRPH, SETX, SIGMAR1, SOD1, SPG11, SQSTM1, TARDBP, TBK1, TUBA4A, VAPB, VCP
